Gene lists read by software from the paper's tables and supplementary files (Rummagene). Names were converted to human gene symbols, whatever the organism studied; row order is not kept.

Genes (9): GAPDH, SERPINA1, SOX17, AFP, ALB, CYP3A4, FOXA2, CYP3A7, KRT7
Column: 13287_2025_4630_MOESM5_ESM.docx-1-Gene

Paper: PMC12465149
